Paper: PMC7679169
Gene lists read by software from the paper's tables and supplementary files (Rummagene). Names were converted to human gene symbols, whatever the organism studied; row order is not kept.

Column: abc3851_Table_S6.xlsx-total_Spearman_IPA-Â_2000-2020_QIAGEN_All_rights_reserved
Caption: Table S6
Genes (1183): FXR2, MPRIP, OXER1, ZNF729, COCH, ALKAL2, RNF32, ASTN1, ZDHHC5, SLC27A5, TRIML2, AVPI1, KIF26A, EMC3, RIMS3, BACH1, AKIRIN1, ANXA5, KCTD21, EXTL1, GRB14, ADAM32, CPA6, PLSCR1, LGALS7B, IPPK, CAVIN2, SLC1A3, CERS4, DGKG, GREB1L, LRRC8A, TMEM120B, FZD3, PEA15, WDR35, BDNF, COL2A1, EPSTI1, CLK1, SPRYD3, CYP2D7, RUNX1T1, SHC4, TBC1D4, DENND5A, SERPINI1, TRAF4, CSNK1D, GBP2, PDPK1, LGMN, CAPNS1, TCP11L1, TMED3, GUSB, ZDHHC11B, VAMP3, DYNC1I1, CHST4, PYGB, MED27, OAS3, GPR107, MBD1, CACNA2D4, FAM161B, EBI3, HCCS, GAPVD1, DKK2, IRF5, SLC2A4, ROBO1, ATP4B, PLXNA3, SERPINF1, GLIS3, IRAK3, OMD, SMKR1, COPG1, EXT1, CTNNA1, BRK1, BCL2L2-PABPN1, VAMP4, TP53INP2, RAF1, EIF1AD, FAM229B, LMO7, SEPSECS, GBF1, DAGLB, KRT34, PLIN2, PTBP2, SLC35E1, NPIPB2, ABCF1, XPNPEP1, IGSF3, SLC35E3, FAM216B, TCTN3, EIF4G3, DAG1, DLGAP4, RNF121, C22orf15, SLC25A4, TGM4, CDKN1C, MKX, FAM156A, NT5C3A, TRPC3, PRORP, ZDHHC7, NDUFA1, TATDN2, RTL8C, RET, ITGA3, KIF1C, TOR1B, DHDDS, RAB38, GSTZ1, NPAS3, CYB5R3, DPH6, IL17D, TTC32, THSD7B, CHST3, C11orf24, SALL4, MYL9, LEP, SLC9A8, NMNAT3, SENP2, CLTB, MEGF9, ZNF662, CNOT3, PTGER3, PCDHA5, ABCF2, PITRM1, GPRC5C, SETD7, TPD52L2, SYT12, KIRREL3, IGFL2, ZAP70, SYBU, ZDHHC19, MXRA7, PDE4B, THRB, FAM162B, MAGED1, MANBAL, DCN, VCP, PCDHA1, CCDC196, NACC2, CASP1, FCER1G, PTGES, C11orf96, TCEA1, EBF4, INPP5A, SCAMP3, SLC38A12, S1PR5, PDLIM5, TRPA1, FBXO41, ULBP2, PTGFRN, GZMM, SETD3, TBX10, TM4SF1, ENPP5, PAFAH1B1, NOG, SRCIN1, VEGFC, FCER2, TPST2, VSTM5, ANKRD52, MGAT4A, SEC14L1, BTN1A1, CLCF1, RTP4, UFD1, CHPF, DPT, CFAP91, HDIP1, KIF13A, CYP27A1, BAMBI, ATOSB, COQ10B, CACNA1B, VPS53, ZMAT2, TNFAIP1, ABHD12, LDHA, DGKA, WNT4, CPNE7, KCNMB3, CDH23, ARPC4, FKBP1C, LEAP2, GFPT1, FAM114A1, EPHB3, RBM28, SAR1A, C1QL3, ACTB, RCAN2, BHLHE22, HECTD4, TCEAL3, KCTD5, MRAS, PBX1, PTPN1, PREX2, RAB5B, SLC7A6, RBMS2, PRRG3, TAFA2, LIMK2, NR1D2, SEMA7A, APLNR, PREP, ZNF416, SPATA6, CLPTM1L, PPP1R14A, SH2D6, PTER, AP3M2, MICAL3, HIP1R, PER1, HSPA1A, NR3C1, CRIM1, SERPINB2, ZBTB10, PIK3R6, RNF125, DDX19A, ADRA2C, ID3, CST6, GPRC5A, PRDM1, MORC2, TOR1AIP2, SMARCA2, COL4A1, PIGG, TYMP, LHX2, PTGFR, PFDN5, TM2D2, MYRF, CKAP4, AMMECR1, SIRAL2, TCF4, MMP27, APLP2, FAM89B, CLIC6, ARHGAP1, DDI1, ATOH8, ROCK1, IDNK, NFE2L1, PICK1, SUPT6H, KCNE3, PPP1R2B, CCDC81, REM2, VMO1, HBE1, GPR35, FMN2, TNS4, TRAPPC3, TNC, APC, HAPLN3, PNPO, UBE2D1, HESX1, RAVER2, BNC2, ZNF808, PIAS3, KPNA6, PANK2, MTPN, CELA2B, DKK1, COL4A2, EAF1, TMEM63B, PARD3, AP1M1, ZNF311, ZNF565, TTC39B, EPHA3, RSL24D1, GIT2, TC2N, USB1, CDX1, LASP1, ASB5, SKIDA1, RPS6, CERS5, SYT9, YIPF3, HSD17B13, NR2F1, PADI2, TRPC4, GP5, MYO1E, TULP2, MAP1LC3B2, GUCY1A2, SEC24C, ZNF496, CALB1, NPLOC4, BRINP2, NECAP2, CFAP210, GAS1, FAM20B, VDAC1, TFAP4, OR10A6, RASSF3, APCDD1, KCNK6, CCNK, TAF4B, ARHGAP45, ITGB1BP1, EGFL6, USP6, CIMAP1B, RAMP1, FAM219A, IVD, PEDS1, KRTAP1-5, UBXN2B, ZDHHC15, APOBEC2, SVOP, XAF1, ZNF619, ZFYVE27, GLRX, PCDH10, FAM168A, PGAM1, SH3GL3, RNF220, VPS33B, MYL12B, BCL2L11, AP1S3, ADD1, OPHN1, CINP, FGFRL1, ZNF280D, SCAMP5, ENDOD1, SNX25, TINAGL1, INO80C, EXTL3, TGOLN2, CDSN, STAP1, MFSD1, MCFD2, DRC11, CTTNBP2NL, ZNF396, VANGL2, SASH3, IL20RA, TERF2IP, WWP2, FAM222B, KLC1, ERRFI1, RCOR2, HHIP, CTSV, CAP1, CRYAB, CMPK2, TEC, THPO, AMMECR1L, RTN4, NABP1, TRAM2, ESM1, CTTN, XXYLT1, ACAN, LYVE1, FHIT, HSPB8, VWA5A, SPARCL1, UBR4, TLR2, LPL, PLEKHG1, MGAT5, MCOLN1, DLX1, ELOA, WNT11, RFXAP, ACACB, RUNDC1, CDHR1, TPM2, PIP5K1C, ARHGEF33, PGR, THBS4, ALCAM, RAB5C, ZBED3, DOCK5, CHST13, SENP5, SELENOW, ZNF385C, SMAD1, GALNT2, NIPAL3, SRSF12, CDC37, ENC1, RER1, SLC43A2, EPB41L4B, TNFSF9, SRD5A1, NEXN, CCDC121, ZSCAN12, C1orf115, OCRL, CSRNP2, LRP1B, PAFAH2, NLRP14, RASGEF1A, ACVR2B, BAHD1, AAK1, MAP2K3, TRIM3, LRFN1, ZNF775, COPRS, FITM2, PGAP6, ADRA1B, GSS, ROBO2, FCHSD2, UNC5CL, CACNA2D3, CARD19, ITGB1, RSPO1, FBXO4, CLIC2, NOMO2, FAM81B, TMEM127, C10orf105, NKX3-1, MTUS1, MGRN1, ARL4A, BFAR, SLC37A3, EFCAB9, ERC1, C9orf78, SPOCK2, B4GALT3, ARGLU1, KLRG1, MEF2C, TRAPPC10, BLTP2, WNT3A, CAPRIN2, DNM1, SHF, RELN, HSPB6, OXSR1, DEGS2, ZNF622, ZNF782, TRPM6, CSRP1, ROR1, SNX11, CD101, NOD2, ELOVL1, EPC2, GUK1, ADAMTS7, MBNL3, FXYD6, SDF2, NMNAT2, ZNF550, ITGA5, ASPRV1, PCP4, MCM3AP, SAMD4B, LYPD3, ZNF611, ILRUN, KLHL18, MTX3, ATP6V1H, MINK1, TMEM170B, TM4SF18, GABRQ, TNFAIP3, MRO, GON4L, KATNAL2, BMP2, CCND1, MX2, CHFR, TSPYL1, CHST10, REC114, DDR1, SERPING1, SEC14L4, GDI1, CFI, APMAP, ERICH2, CDO1, SYNC, LRP12, YIF1B, PHF20, HEXD, OTOGL, USP43, TOM1L2, SZRD1, COL22A1, CYP3A43, STXBP1, REPS2, SMURF1, DCTN1, PEX19, SIX4, MTCH2, HIC1, EHBP1L1, SUPT5H, CATSPER1, LZTS1, XKRX, RBM24, NKIRAS2, NT5DC3, GIMAP2, SAMD4A, ATP6V1E1, SLC15A3, SH3TC2, KRT3, NOVA1, JAM3, PPP3CC, DNAJB1, DYNC1H1, SERPINC1, SRD5A2, WDR44, LMTK2, CDC42BPB, CLTC, GPR151, NEMP2, MYOF, SORT1, MOB3A, RFX3, HABP4, TMEM45B, HBEGF, SFRP2, MAFA, CD151, PON3, TMEM106A, PEX26, OGDH, EIF4E3, RTL5, PTPRE, ZNF440, SLC20A2, TBP, BECN1, TNFRSF17, CBLB, ATP2B4, PSMD7, FANK1, PSMF1, PPM1E, PLEKHH2, TENT5C, SPG7, ACTR1A, CYP7B1, TAGLN, TPM1, UBE3C, ITPRIP, COL9A2, UCP1, FGF9, BEND5, GCSAM, ATXN2, TANGO2, WDR1, MXRA5, GPAT4, SH3BGRL3, CUBN, IL7, ELOA2, PROKR2, ADAM22, ILDR1, MAP3K3, NDRG2, IL15RA, PGRMC1, ANXA6, PAH, TFCP2, ZCCHC17, SPAG9, ENTPD6, LRRC61, SPTAN1, ARHGAP28, ABCA5, EIF4ENIF1, MEIOB, RNF144A, MAP1A, POFUT2, PLXNB3, HTR7, AP2A1, PIGS, NIPSNAP3B, WIPI2, ZNF706, NEDD8, PCDH17, NFASC, SIX6, TDRD12, LSAMP, VPS25, PTP4A3, FRMD8, ACSL5, MMP21, FOXC2, CNOT6L, PIEZO1, EEIG2, PLA2G15, FAM32A, ICOSLG, ADH4, LAMP3, POLR3C, XYLT2, MRPS23, CPPED1, SALL2, TBCB, MEGF11, ADH1C, C10orf143, TAS2R10, RAB7A, AXIN2, PCDHAC2, MFSD12, VRK3, FNIP2, CD19, FKBP1A, NRXN3, OSGIN1, PMS1, OLA1, TNFRSF10D, ORM2, N4BP2, IRX6, ZNF778, OGN, ATXN1, EPG5, CD59, MAP2K1, FURIN, PPP2R1A, TMEM138, TRAPPC1, KDELR3, PCOLCE2, ATG4B, ZNF699, CPXM1, RAB11FIP5, NSUN7, DDA1, NRBP1, HPS5, FEZ2, ATP23, RHOC, HACD2, SLMAP, ZFP3, AMZ1, EHD1, STX17, ZNF19, TIMM10, COPS7A, POLR3D, L3MBTL4, GRB2, DIP2C, TALDO1, RNF148, PCYT1A, KIAA1671, NCS1, GBGT1, CUX1, FLT3, MAGEF1, TRAK1, GORASP1, AKNA, LVRN, ACVR2A, GYS1, HCN2, ANXA2, ATP8B2, NPTN, PACRG, THG1L, ENG, OR5P3, TENM3, GRAMD1B, TBC1D10A, PADI1, ZNF75A, KIF3C, AREL1, SLC4A7, TTC16, NAALAD2, FAM168B, HTR3E, RIPOR1, EYS, EIF4E2, GUCY2C, ACTN4, ZNF22, IL31RA, NFE2L3, SRPRA, CSAD, SRD5A3, APOL4, RNF175, PATZ1, PSKH1, FAP, CSF2RB, HELB, KBTBD11, MGAT4B, TIGD5, NKD2, ADCY1, SYNPO2L, TMOD1, RAMP3, MTR, BICD2, GOSR2, MYLK, ZNF274, ZBTB44, TM9SF1, HIF1AN, FAM228A, PURG, SLC37A4, BMP8B, SPMIP4, PM20D2, XPR1, CKB, GNG5B, DYNC1LI2, GNAI2, MARK4, CTNND1, OR10A3, ILDR2, AK1, YWHAG, KIF3B, NDEL1, WNT5A, PRR14L, RGS5, PKD1L3, PLD4, ATG13, HRCT1, CRB2, WDR55, TANGO6, COG7, SLC25A44, PGM5, SERTAD2, MIGA1, RMDN3, NOTCH2, ALG13, MYDGF, XKR5, SLC13A3, NTMT2, GOLGA6L10, CHRD, YRDC, SEMA4D, CERS2, CHMP4B, NAPA, BCAP31, GDPD2, SMAP2, HIPK2, PTPRJ, CYP24A1, TRIL, CELF5, CLMN, TRPC4AP, TEX22, TXNRD1, NMT1, KRT14, IRAG1, DYNLRB1, FRAT1, PRDM5, SPATA46, RORB, PPP1R11, TGIF2, SHC1, HHIPL1, TAS2R20, HADHA, RCVRN, MAGI1, NDUFB8, PPP2R2C, FAM78B, KLHL21, ABCG5, HK1, SNRNP35, ANO4, LCMT1, ERGIC1, RBP1, SLC8A1, LETM1, POMGNT1, DNAJB6, ATP6V1D, SMG7, TGFBR2, MMP24OS, APLP1, CYP39A1, FAIM2, OTUD7A, FAHD2B, SLC13A5, LMAN2L, IL17RD, FAM217B, HMOX2, FAT1, NEK10, OR5P2, MAST1, PCGF3, UBE2QL1, FSTL5, PDGFRA, ISM2, ID1, ELMO2, PTPRQ, WIPF1, VTI1B, TAS2R50, HSPB7, EMC1, NFS1, TSLP, DNER, SPON1, GRM1, BTN2A1, OXTR, HIVEP3, BAK1, HMGXB3, TPSG1, CDK12, ATP5F1B, GNB1, LDHAL6A, MYL6, GLTP, EPO, TLDC2, FOXP2, OPCML, TRPS1, KL, LARGE2, LONRF1, SLC25A14, NOTCH3, ANKRD1, NUTF2, SLC1A1, HLA-DMA, IKZF3, ITGA10, DSP, RNF157, PIEZO2, CEP104, UBAC1, ANO10, HFM1, B3GAT3, RNASEH2B, ACOX3, TOMM34, ZNF620, COX7A1, DHRS2, PRKCE, DUSP1, FKBP15, C1orf162, NLK, MAP2K6, HECTD1, MACF1, GUCY1B1, USH2A, HAGH, NFATC2, MBTD1, PCSK7, OAS2, AGPAT1, RMC1, KANK1, RPS6KA5, C19orf67, GPR34, ZSCAN23, MSN, LMOD1, BACE2, RIMS1, POLH, CNTN3, RALBP1, PLEKHB2, MICA, ATP6V0E1, AADAT, HECW2, HTT, FBXO39, DNAJC5, ADIPOR1, GUCY1A1, RAPGEF6, INF2, TIGIT, PRR14, BIRC6, INAFM2, PDE6D, PYGO1, SCN4A, SNAP25, GRIA1, TSG101, TXK, MOV10L1, FBH1, SIDT2, GXYLT2, EPGN, BAG3, ROR2, CDK5RAP1, LTF, NLRP10, DPCD, VCL, RFTN2, BCL2L2, ZNF296, SIPA1L1, ZNF704, CHPF2, ERICH6B, SNIP1, CCN6, BORCS8, AP1G1, CTSH, GIPC1, DCTN5, TECPR2, NTN1, STYK1, ZNF442, FAM180A, CD8B, NOX4, OSTF1, UBL5, ZNF713, NEFM, HLA-DMB, PITPNA, LUM, ALAS1, POLR2A, RHOG, NLGN3, ARHGEF17, PDPN, PDXDC1, RHOA, ADH1A, TOX4, RBMX2, EIF4EBP2, SH3RF1, ZNF200, KRTAP1-1, TECTA, VTI1A, SMPD1, PLEKHG7, UTRN, TAF8, NSUN2, KRT80, EPHX2, ADH6, SHB, FKRP, UTP6, PELO, NIPSNAP2, POLR3A, TPRG1L, DEDD, ACOT6, ADGRF5, CHST7, SLC44A2, TRH, SCUBE3, IPMK, DNAJB4, LRRC47, BSDC1, WNT2, DERL1, BTRC

Column: abc3851_Table_S6.xlsx-total_Spearman_IPA-Unnamed_1
Caption: Table S6
Genes (1177): TLDC2, PROKR2, ADH4, CARD19, GAS1, SEC14L4, RFX3, RFXAP, ATP6V0E1, XPNPEP1, PADI1, MAST1, ATP8B2, HELB, ACACB, MBNL3, PCDH17, THBS4, TAS2R50, ILRUN, CDC37, SVOP, ZNF775, TNFRSF17, THG1L, PRKCE, ARHGEF33, TNS4, ZSCAN23, CNTN3, NDUFA1, ZNF713, WDR44, TRAPPC3, STYK1, ARHGAP1, THRB, CPPED1, NECAP2, APLP1, IVD, HMGXB3, GRB14, PLEKHB2, RELN, FAM180A, SAR1A, HABP4, CACNA2D3, FANK1, NTN1, STX17, PAFAH1B1, CST6, HDIP1, TULP2, BMP2, NOX4, DNAJB6, PGRMC1, NUTF2, PTPRJ, DPCD, AAK1, ELOA2, AP1M1, FLT3, TXNRD1, MRO, PEDS1, AP3M2, CCN6, MGAT4B, FKBP1A, PIK3R6, CRYAB, CLK1, FBXO41, SPATA46, FKBP15, STXBP1, L3MBTL4, EAF1, NFS1, CDKN1C, ARHGAP28, SUPT5H, SERPINC1, SNX11, LRP1B, ALCAM, TAS2R10, SMARCA2, TRPC4AP, SPAG9, CELA2B, EGFL6, GZMM, NIPSNAP3B, CTNNA1, NT5DC3, XXYLT1, OGDH, SLC25A14, TGOLN2, NEFM, UTRN, CHST13, RSPO1, NPIPB2, TBX10, FAIM2, NLRP10, PELO, FAM114A1, TRIL, C1orf162, ARGLU1, BSDC1, S1PR5, RNF121, CD101, ID3, NPAS3, CATSPER1, CCDC196, BFAR, CUBN, TANGO2, DYNC1H1, VCP, ANO10, IRAG1, PDPK1, HIP1R, GLTP, TSG101, NLGN3, TRPC3, OR10A6, APLP2, NFE2L3, CTNND1, SLC9A8, GPR107, MMP21, ZNF808, FAM229B, CPNE7, SYBU, MICA, TERF2IP, CHFR, TPD52L2, TBC1D4, CD151, POLR3D, PTBP2, ACOX3, FCER2, CERS4, NMT1, SLC35E1, KATNAL2, SPTAN1, BLTP2, AGPAT1, KRTAP1-1, ANO4, VPS53, NEK10, DERL1, LYVE1, CHST4, PDGFRA, ABCG5, HEXD, LVRN, MAFA, ADCY1, EXTL3, BEND5, SHF, FBXO4, CAP1, ORM2, GNG5B, RMC1, FKBP1C, SMAD1, TNFRSF10D, TAFA2, MMP27, COQ10B, UBAC1, RBP1, YWHAG, NSUN2, FBH1, CSF2RB, ALAS1, CYP7B1, TRH, VPS25, SMG7, OSTF1, LUM, NRBP1, PSMD7, ATP6V1E1, MBD1, NOG, LDHA, ARPC4, DDR1, FAM20B, DGKA, DKK1, HPS5, FCER1G, MXRA7, REC114, CPXM1, LDHAL6A, LRRC61, ULBP2, KLC1, VEGFC, CSRP1, DYNLRB1, HLA-DMA, LRFN1, UBE2QL1, LARGE2, GDI1, NR3C1, ALKAL2, CYP39A1, MRAS, HECTD4, MTUS1, CLPTM1L, TRIM3, TGM4, RTP4, DGKG, ADAMTS7, TPRG1L, CYP2D7, HSPB6, PCYT1A, DDX19A, FOXP2, PLEKHG7, IRX6, LASP1, IL7, SLC43A2, ATXN1, C1QL3, WDR55, USB1, PPM1E, ENC1, EFCAB9, TIMM10, SLC27A5, DNAJB4, NEDD8, ENTPD6, FRMD8, CEP104, GLRX, ADH6, C10orf105, SYNPO2L, SMURF1, ADD1, ATOH8, ZNF619, SLC35E3, CYB5R3, VANGL2, KPNA6, GBGT1, ELMO2, UNC5CL, TTC39B, INF2, KIF3B, ESM1, HIC1, C11orf24, LMOD1, AADAT, CLTC, GUCY1A2, JAM3, TAGLN, RAVER2, CACNA2D4, GOSR2, SASH3, CFAP210, ZMAT2, HADHA, BRINP2, OR5P2, NCS1, AMMECR1, MPRIP, GUCY1B1, POFUT2, PBX1, LMO7, SLC38A12, HBE1, TRPC4, GPAT4, GUSB, EPB41L4B, FAP, VWA5A, GRIA1, ZDHHC11B, RAB7A, MOB3A, NKD2, PTGES, MYL6, PGM5, FGFRL1, MANBAL, UBE3C, PM20D2, ZNF565, ACOT6, PIAS3, LETM1, GREB1L, HECW2, RAMP3, PYGO1, FGF9, RBMS2, ZDHHC5, OSGIN1, CLIC2, PCDHA5, HAGH, MAGI1, CTSV, FAM89B, DOCK5, ACTB, WNT2, MEGF9, FSTL5, AXIN2, EIF4E2, LCMT1, ABCF1, XKRX, SIRAL2, LGMN, ZNF19, GNB1, LMTK2, SDF2, SLC1A3, CSRNP2, MCM3AP, TPST2, FITM2, BORCS8, OTUD7A, PITPNA, OPCML, FAHD2B, BACE2, IPMK, PEX19, TMED3, ASB5, NPLOC4, EPHB3, ZNF782, OAS3, IL15RA, B4GALT3, SLC37A4, ZNF396, MTCH2, C9orf78, MYO1E, PLXNB3, AKIRIN1, PLIN2, FAM222B, ITGB1, LMAN2L, SYT12, PTGER3, FCHSD2, CNOT3, ATP6V1H, UBXN2B, SEMA4D, UCP1, TALDO1, MAP2K3, TMOD1, MFSD12, ZNF662, IKZF3, ZNF550, DDA1, DCTN1, SLC8A1, ZAP70, YIPF3, EPG5, CUX1, MAP1A, SLC25A4, PLEKHG1, POLR2A, CDK12, PTGFR, GAPVD1, ABCA5, SIPA1L1, SLC1A1, IPPK, ILDR1, PRRG3, NLK, ZNF416, APMAP, ERGIC1, TPM2, MKX, SPATA6, UFD1, RTN4, ZFP3, SIX6, SALL4, MARK4, SETD3, C1orf115, ZDHHC7, ZNF311, DENND5A, ASPRV1, IL17RD, RIMS3, TNC, APCDD1, TRIML2, DUSP1, MMP24OS, MEF2C, RCAN2, ROCK1, ARL4A, TM4SF1, MFSD1, REPS2, PDE4B, NAPA, RAB5B, RNF144A, DIP2C, ZNF699, PCSK7, ITPRIP, CACNA1B, CSAD, AMMECR1L, SYNC, BCL2L2, ARHGEF17, NACC2, CALB1, NKX3-1, SNX25, CHRD, MOV10L1, FEZ2, EPC2, APOL4, KRT14, KLRG1, SLC44A2, CCDC81, CHPF, HTR3E, ATG13, ZNF496, ANXA2, HTR7, ABCF2, NLRP14, PITRM1, COPG1, SMPD1, GUCY1A1, CLCF1, PGR, EPHA3, EIF4G3, ENPP5, MYDGF, FNIP2, BHLHE22, ZSCAN12, ITGA5, ZNF280D, CCDC121, MYL9, MORC2, PLA2G15, MAP1LC3B2, USP43, MAP2K1, CPA6, HCCS, PIEZO1, OXTR, FKRP, VRK3, RNF157, ADH1A, SERPING1, MACF1, TCF4, PATZ1, TIGD5, MYLK, HACD2, MEIOB, TYMP, BAHD1, ATP2B4, ZCCHC17, SERPINI1, CHMP4B, ANXA6, FAM219A, IRF5, SNIP1, INAFM2, RASGEF1A, REM2, C11orf96, RASSF3, PYGB, TRAK1, CRB2, AK1, PRORP, ACTN4, DEGS2, DYNC1I1, WDR1, CAPNS1, MINK1, HSPB7, RHOC, ADAM32, ADRA1B, CLMN, COL4A2, GXYLT2, DEDD, TLR2, SCAMP5, PRDM1, COG7, CD59, CINP, ZNF440, DPH6, GALNT2, ENDOD1, PFDN5, RNF220, APLNR, COL4A1, VPS33B, RAF1, SETD7, APC, BRK1, ROBO1, TOM1L2, TENM3, MTX3, DDI1, TANGO6, TOR1AIP2, SPARCL1, LRP12, PPP2R1A, SLC7A6, SH3RF1, PKD1L3, MAP2K6, RSL24D1, KRT80, PANK2, PIP5K1C, FAM168B, AP1S3, HTT, PCDHAC2, DLGAP4, ZDHHC15, VSTM5, PACRG, VTI1B, HAPLN3, PIGG, RIMS1, SEMA7A, TC2N, ERC1, PEA15, BAK1, LRRC8A, SERTAD2, EHD1, PPP1R2B, NPTN, EMC3, PMS1, PSMF1, ANKRD52, EMC1, BDNF, ZNF778, OXSR1, CELF5, PON3, COPS7A, GPRC5A, NFATC2, GUK1, INPP5A, CDC42BPB, TRPM6, ADIPOR1, PLSCR1, ACTR1A, PGAM1, ZBTB10, CTTN, TFAP4, INO80C, HMOX2, THSD7B, SH3GL3, BECN1, GYS1, AP1G1, HIVEP3, ASTN1, NMNAT3, BIRC6, LRRC47, GDPD2, SHC1, KCNK6, TBP, ZBTB44, APOBEC2, GIMAP2, XKR5, DYNC1LI2, MYRF, TDRD12, PREX2, UBE2D1, RBM24, PDE6D, TAF8, PRR14L, FAM32A, MCFD2, KIF13A, IGFL2, EIF4EBP2, WNT4, WNT3A, SZRD1, CAVIN2, HFM1, SMKR1, TMEM106A, EYS, TGFBR2, ZNF704, CMPK2, HLA-DMB, SENP5, SPRYD3, TEC, CCND1, ANKRD1, WNT5A, TENT5C, PURG, TNFAIP3, MTR, SLC13A5, DCTN5, RTL5, PCP4, GLIS3, KL, SLC25A44, TRAPPC1, FXYD6, SRD5A2, SLC2A4, PSKH1, PLEKHH2, CYP24A1, PTGFRN, SHB, GFPT1, KCTD21, RCVRN, CHST7, PRDM5, CAPRIN2, EXTL1, SIX4, FAM78B, NIPSNAP2, TOR1B, VDAC1, POMGNT1, HSD17B13, DHRS2, POLR3A, KRTAP1-5, RNF148, MSN, PIGS, PER1, SORT1, PREP, PCGF3, GORASP1, NOTCH3, HIF1AN, KIAA1671, MXRA5, NR2F1, MCOLN1, FHIT, ACAN, VAMP4, RAB11FIP5, SPON1, WNT11, CFAP91, HSPB8, TTC32, POLH, ROBO2, CERS2, HHIP, GRM1, ADRA2C, XPR1, SEC14L1, PNPO, RPS6KA5, SUPT6H, RAMP1, UBL5, MRPS23, KLHL18, CTTNBP2NL, DPT, RGS5, TIGIT, TINAGL1, ATP6V1D, PRR14, PPP3CC, OXER1, GNAI2, SALL2, ERICH2, CDO1, C22orf15, NT5C3A, ZNF200, TMEM138, OR10A3, PAFAH2, EEIG2, ALG13, TMEM120B, ITGA10, NSUN7, USH2A, TRPS1, PDPN, IDNK, ACVR2A, SIDT2, BCL2L2-PABPN1, TSPYL1, NMNAT2, CRIM1, ROR2, RAPGEF6, OR5P3, EBF4, CSNK1D, CTSH, GBF1, ERRFI1, NOD2, LSAMP, PIEZO2, TM2D2, SRD5A3, KCTD5, SPMIP4, TNFAIP1, RHOG, CDHR1, TCEA1, TECPR2, CIMAP1B, SKIDA1, TMEM170B, CD19, FAT1, KIF26A, ATXN2, SRSF12, CLIC6, CASP1, PDLIM5, NDUFB8, CKB, XAF1, NEXN, GIPC1, TMEM127, TAS2R20, ITGB1BP1, YRDC, SNRNP35, PADI2, UTP6, PPP2R2C, GON4L, FURIN, PTER, SERPINF1, PCOLCE2, C10orf143, GPR151, VCL, ERICH6B, RBMX2, ARHGAP45, TMEM45B, MX2, DNAJB1, MED27, BAG3, OGN, FAM168A, TM4SF18, POLR3C, RORB, DNAJC5, PGAP6, GPRC5C, ZNF274, TEX22, GUCY2C, LONRF1, KBTBD11, TRPA1, FAM217B, ADGRF5, EPSTI1, OMD, THPO, MYL12B, EHBP1L1, PARD3, CHST3, BTRC, GIT2, NDRG2, KIF1C, ELOA, ROR1, KANK1, TM9SF1, OAS2, RAB38, CDSN, RNF125, SAMD4B, PHF20, MAGEF1, MGRN1, ZNF385C, DNM1, STAP1, SHC4, ENG, NR1D2, WIPI2, VAMP3, COL9A2, DAGLB, AP2A1, EPGN, PDXDC1, SH3TC2, COPRS, MBTD1, KCNMB3, TMEM63B, RNF32, RNF175, NTMT2, KCNE3, SRD5A1, PPP1R11, GP5, ZNF296, SCUBE3, RBM28, BACH1, FAM216B, CKAP4, ITGA3, BICD2, KIRREL3, BCL2L11, PICK1, ADAM22, LAMP3, SPOCK2, SLC20A2, VTI1A, DLX1, LPL, RER1, DRC11, GSTZ1, TRAF4, ZNF75A, ZNF622, SH2D6, USP6, SLC4A7, ZDHHC19, RET, SRPRA, CDH23, ZNF611, KRT34, PTP4A3, DAG1, TTC16, RMDN3, DHDDS, XYLT2, SLC15A3, FZD3, ATP5F1B, ZFYVE27, MGAT4A, WIPF1, FOXC2, ZBED3, ATP4B, BAMBI, SELENOW, MEGF11, N4BP2, EPO, RIPOR1, GSS, PLXNA3, TXK, KLHL21, GPR34, NOVA1, TPM1, EXT1, ILDR2, TRAM2, FXR2, GPR35, EBI3, LEP, RFTN2, RALBP1, RHOA, KDELR3, CDK5RAP1, AMZ1, OCRL, HCN2, SH3BGRL3, NABP1, FAM162B, TBCB, GCSAM, ZNF22, TCEAL3, PCDHA1, ACSL5, IL17D, FAM228A, WWP2, COX7A1, GABRQ, DSP, SEC24C, ATP23, TATDN2, SEPSECS, RUNX1T1, BTN1A1, NAALAD2, DKK2, MTPN, MAP3K3, HBEGF, NRXN3, TBC1D10A, GBP2, MGAT5, NOTCH2, CFI, CNOT6L, ZNF442, TCP11L1, LEAP2, LIMK2, IGSF3, PTPRQ, TOMM34, SMAP2, CYP27A1, RTL8C, SCAMP3, LTF, AKNA, B3GAT3, MYOF, WDR35, KRT3, COL22A1, RUNDC1, ADH1C, CCNK, SRCIN1, TP53INP2, ANXA5, SCN4A, EIF1AD, OLA1, SLMAP, EIF4ENIF1, PAH, GRAMD1B, DNER, CLTB, ABHD12, HK1, CD8B, DCN, PEX26, FAM81B, BTN2A1, AVPI1, TECTA, GRB2, LYPD3, MIGA1, SERPINB2, TCTN3, CERS5, SLC37A3, RNASEH2B, CYP3A43, RAB5C, PTPRE, COCH, NFASC, FRAT1, COL2A1, BMP8B, HHIPL1, MAGED1, PLD4, RPS6, SAMD4A, ZNF620, TOX4, SNAP25, UBR4, ATOSB, ZNF729, IL31RA, TSLP, YIF1B, TFCP2, SENP2, PTPN1, FBXO39, ISM2, PCDH10, CHPF2, HESX1, SYT9, CBLB, VMO1, SFRP2, MICAL3, SLC13A3, CHST10, TPSG1, HRCT1, BCAP31, ATG4B, TAF4B, HIPK2, BNC2, TNFSF9, EPHX2, C19orf67, AREL1, IRAK3, EIF4E3, OTOGL, TGIF2, NIPAL3, ID1, LHX2, NFE2L1, ELOVL1, NEMP2, TRAPPC10, ZNF706, FAM161B, RCOR2, OPHN1, ACVR2B, CDX1, SPG7, HECTD1, LZTS1, IL20RA, FMN2, PPP1R14A, NDEL1, NKIRAS2, KIF3C
